Paper: PMC10355003 (part 2 of 2)
Source: Rummagene, which extracts columns of genes from supplementary tables. Genes are given as human symbols even where the study used another organism, and not in the table's order.

Column: 12885_2023_Article_11165.pdf-4-node_name
Genes (10): CDC6 CHEK1 PCNA CDK1 CHEK2 ORC1 MCM3 CCNB1 MCM7 CDK2

Column: 12885_2023_11165_MOESM4_ESM.xlsx-Supplementary_table_3_ANXA_8_sh-Supplementary_table_3_Upregulated_genes_in_shANXA8_compared_with_shCtrl_in_769-P_cell_
Caption: RNA sequencing was applied to explore the potential function of ANXA8 in 769-P. **3**  Supplementary Material 4
Genes (1449): IFFO2 WDFY3 KANSL1L HGSNAT SLC17A4 CLBA1 TXNIP TBC1D16 ACSM2A SLC17A1 PNPLA2 DMGDH AMBRA1 SGSM2 NEURL1B NRP1 LAMB2 LTA4H TBC1D9B SCAMP5 C15orf40 CEACAM19 VARS2 RGS14 ABCA3 LMO7 TULP3 CCDC78 CNNM4 CLYBL ADSS2 ANKS1B HMBOX1 ANKRD2 KLHL24 RNF5 FAM13A CD177 CAT IDH1 RNF14 C1QL1 IFI16 HS3ST1 ERBB3 ERVW-1 ABCC5 TSNAX SIRT2 DCTN2 LIN7A A4GNT CPT1A PCMTD2 AQP11 GRIN2B ACSM2B CMYA5 OR2T10 ACY3 GLUL CNTN4 LTAP1 PLOD2 GLYCTK IRAG2 RILPL1 CACNB4 RNF182 AMY2B TEX264 NPNT CHIC1 HNF4G BCL2 LMX1B CDH24 SMO TAB3 SUCLG1 WDR88 DBNDD1 OSBPL1A LRPAP1 PDE5A MYH10 HGD RDH13 TDRP FUNDC2 HTT SCPEP1 SPATS2 COX7B UPK1B SBK1 PCSK5 ANKS4B SORBS2 MTCL1 DCDC1 AIF1L FOXN3 STK33 LITAF PTK7 SERINC2 CDH6 SRD5A1 FAM168A SPP1 ZNF28 EDN2 FAM124A RNF38 NRIP1 CRACD IER5L ACVR2B ABCC4 MPC2 TCP11L2 CFH DOP1A ERCC6 HNF1A CRISPLD2 PDK2 CHST13 XKR4 THBS3 SLC4A3 UVSSA DPY19L2 SOX6 AQP1 ARRDC3 RNPC3 AKR1C3 LGR4 ZNF862 SLC6A8 ERCC6L2 MYRIP GIGYF1 FNDC3B EIF4EBP2 CLSTN2 CALCOCO1 BSDC1 KCNQ3 PARD3B ARSD EGLN3 MTUS1 TRABD2B RIPOR3 DYNC2LI1 MAP4K3 SLC44A3 PLD3 GPR35 KDM6B RAB11FIP3 FUT9 RDH11 ZNF75A AIFM1 PTPN13 SYT15 UBE2U AOPEP FRAS1 FREM2 SCCPDH CES2 PCDHB14 LSS IDH3A ACSM3 SHFL MAPK10 FASN KIRREL1 PSG3 CCDC136 ERO1B LYPLAL1 TSPAN3 LRRC19 OSCP1 EPS8 DOCK6 IGSF23 EPB41L1 CD46 ATP5F1A NPY1R PEG10 LDLRAD4 RAB11FIP4 DNHD1 KCTD18 CACNA1E HNF1B POU5F1B USH1C IFIT1 ILDR2 LMBRD2 EPHA4 IVNS1ABP PGBD5 ADM TMLHE FBXL16 TMBIM6 SLC6A12 ZBED3 MAP1A ZNF250 TAPT1 PROB1 MEGF8 MROH6 TP53INP1 TSPAN8 TMEM59 COL4A4 RND3 MAP1LC3B AK1 PALS2 ENC1 CLU RUFY3 ZNF606 MICU1 ATP7A ZNF462 EZH1 UNC5CL DNAH7 XPR1 MTARC2 EMILIN2 SAMD11 TSPAN33 MIMS1 TIA1 KLHDC2 MXI1 KLHDC7A TRIM31 KDM5B AKAP5 TXNRD3 HLF GAREM1 EBF4 TBC1D32 DNAAF11 SLC40A1 RBM47 MIPEP ADGRG1 CCNG2 AHNAK2 ECHDC2 GAL3ST1 RIMKLA SLC6A13 IGF1R PGRMC1 MYO1E HOGA1 LPGAT1 RRAGD BAAT SLC16A4 DNAAF1 MAPKAPK2 WARS2 KCNMB3 TBKBP1 PIGM BMP8B AAK1 ADORA1 METTL9 MAML2 ITM2C CD200 BTBD9 MBD5 SHPRH ZBTB40 ZPLD1 AIG1 ZNF287 BCL7A CACNA1H CHDH LRRC37A3 VPS37D LRP1 DRAM1 ZNF226 SEMA3B ACADS CAMLG TNIK MGST3 ITGA7 PDE4D SCD NRXN3 RNASEL ENDOV TOM1L2 CAMSAP3 NBPF3 MIB2 GPR135 OAS1 CREG1 CYP3A5 SLC22A3 ACKR4 FHOD3 ACAD10 SHMT1 XPA SPTLC3 LGALS2 GDPD1 PLXNA2 QRFPR ATG2B BBOX1 COX18 DHRS3 ERMP1 ARX APP MYO7B NEK6 MEX3A ZFP3 KATNAL2 CPT2 KCNJ8 SLITRK5 TRPM3 C1QL4 COL4A5 AK7 TM7SF3 KAT6B GALNT11 PTER ATP8A1 CDC42BPA SLC18B1 TMEM64 ANXA4 AGO4 LEPR ASB13 FLVCR1 RELN MED12 RAB40B CCDC40 SLC20A2 BFSP1 NR2F2 ANO8 LRRC51 AMACR RALGPS2 ITM2B EFHD1 SUCO TRAP1 AMBP IRX5 PRSS12 CNN3 RPL13A ZMAT1 VSTM4 FMO5 DIXDC1 PSEN2 ASAH1 CA12 NCR3LG1 LRP2 TM7SF2 ZNF608 NBPF12 INSR GLUD1 ELOVL5 PELI1 CC2D1A AKR1C1 SLC13A1 GOLGA8B COG2 BCAM NBEA NOMO3 MSMO1 ZMAT3 MORN4 GAS2L3 GSTM3 ALDH1A3 DGKD NAP1L3 FLT3 CLCN5 MGST1 PLEKHA6 FZD1 ACSS3 ZNF397 EGLN1 ZNF776 MFNG PLXNB1 ACAT1 LMF1 SLC22A5 BDH2 HS1BP3 LAPTM4B KATNIP CCDC160 PLXDC2 PLD5 ANXA11 MXD4 ZNF468 DNAH5 RAB29 PPARGC1A FBXO28 ARHGEF28 CACNA1D TFB2M XPC ZNF627 GMCL1 RNF157 EXTL3 GFOD2 SOX4 PIM1 KCNIP1 ITGB8 RAB11FIP1 C6orf120 PGPEP1 HMGCS1 TCFL5 RNF128 GSAP NFIB PLEKHA2 CD22 MIDEAS PDZK1 KLF3 GPR108 GLDC MIA2 PCDHGC3 ADAM28 POGLUT2 GUCA1C DOCK8 SUCLG2 LLGL2 LDLRAD3 DHRS7 PRKN OSBPL8 TJP2 MTURN METRNL CADM4 BTBD7 PTH2R R3HDM2 SYNE2 SESTD1 LPCAT3 CCDC102B SLIT3 C1RL STOM ZBTB18 DAPK1 ATP5IF1 GP1BA MACF1 PAQR6 LDLR VPS13D ATP2A1 CFAP53 ALPK3 ZSCAN2 LMBRD1 ATP6V0A1 UQCRC2 DNAH14 FAM234A FMO4 ZNF141 SLC16A12 PTPRS SCD5 ANKRD13B SRD5A3 TMT1B DERA ZBTB20 GAA ETFDH HSD17B4 MINDY1 PRDM6 TSHZ1 TMT1A DNAJC6 ABCC3 UBE2H NBEAL1 HHLA2 CUBN CFAP221 TMED5 TSPAN6 SLCO4C1 DMRTA1 SLC43A2 PRDX3 GPI CAPN12 DHCR7 RBM24 HIPK3 LASP1NB FNBP1L MMP14 ZFPM2 PAPPA VNN2 TMEM67 GPRASP2 MATCAP2 LPAR6 ERMAP KCNK2 ANKRD6 GPER1 BAG1 BIN1 TCAIM NDRG1 CDHR1 TENM1 SLC17A2 UGT2A3 ABHD4 SLC9D1 NKD2 MME CANX CABP1 PCNX2 MIMS2 CLCF1 ANXA9 ZFYVE1 GPRASP3 ZDHHC9 SLC48A1 REEP6 KCND1 PFKM AGO1 CYS1 PLA1A GLCCI1 ATOSA PDE7B HERC1 GUCY1A1 PCSK9 IFT70A NOXA1 FBXO44 CASTOR2 SPNS3 CDH23 LBH IFT38 CCNG1 ALDH8A1 SNX30 CRYL1 FZD3 COQ8A SLC44A2 EHHADH GSTM2 CCN3 AUH KCNQ5 TCTN1 UQCRB DUSP3 ACACA MMP11 SFRP4 ADCY2 PACS2 MBNL2 MC1R MVB12B IL17RD ZNF264 DNM1 TCP10L VPS13C FOLR1 ITGAD ADGRG5 PIK3AP1 EPHX2 LEPROT MMP24 ZNF605 SLC3A1 BBS2 SLC35D2 GABRG3 SGCB TSPAN12 CACNA2D1 DHX40 MYRFL AGL TRIM26 SYNE1 FNBP1 RNF130 FHL1 DNAJC18 SDHA PPM1A P2RX4 PDCD4 ACE2 CEBPD HECW1 GEMIN8 RHEX FGFR1 NEK11 BKGD ENTREP3 ACADM DTX4 SRPX2 VIL1 YPEL3 CHST12 PIK3C2B ECM1 CNNM3 ZNF71 SREBF1 CARF CFI ATP11A FRK TP53INP2 DOC2A N4BP2L1 C5AR1 EVI5L NOP53 SERINC1 THSD4 MSX2 NSMF PIK3C2A CCDC125 EFNB2 NUCB1 TPK1 CAMK2D PLCXD2 RGL1 ARSL FNIP2 KIF3B SMIM32 ADAMTSL4 TMEM80 KLF8 SDHC BAZ2B SNX1 PIK3R3 PTCH1 OGDHL RBPMS DUSP8 AMPH ZNF618 TREH MLH3 MTMR10 NDUFS1 MID1 GLIS3 DPP7 GPR155 VPS13B ABL2 TNFRSF10D CLRN3 ZNF346 EPAS1 ACVR2A CLDN4 TPD52L1 DBN1 RDH12 SPATA20 PRRG4 RAB6B PCDH19 KLC4 ALDH6A1 RASEF VWA8 CHMP2B RIC8B WDR19 TEX9 TRMT9B ZBTB38 ADD3 BACH2 ALDH1A1 ATP9A APBB1 PDE3B TRIM52 C2orf68 PFKFB3 SLC41A1 NNT AQP7 ARFGEF3 DIP2B OBSCN DHFR2 FGFR4 LGALS3BP TIMP2 TMTC4 ARHGAP12 HMGN3 FGFR3 SP140 CERS4 LTB4R TMEM74B ATP6V0E2 AGT MAGI1 TKFC DOCK2 TTYH3 BSG HSDL2 LZTS3 MYLK SLC25A12 EFCAB13 LPCAT1 ZNF704 CYP4V2 MAP3K21 TRIM38 TIMD4 SLC49A4 POMT1 RMND1 NISCH MED12L MUC13 SLC26A1 MAPRE2 NEBL CARD9 NHERF1 ERG28 IDH2 ZNF516 GGT7 FZD8 STK17A PLEKHA5 CPEB4 SLC2A2 NINL MYO15B SOS2 JADE2 DNAJC22 FAM81A FAM162A IGFBP7 VCAN SPON2 LYST BRINP1 SEPHS2 PBLD CALCRL NPC1L1 BTN3A3 ZNF232 BPNT1 ARID4B PTAR1 PGAP3 SARAF OAF PRKAA2 KIF12 ATXN7L3B SLC29A4 ZNF84 CRAT GPR137B ATP2B4 SP110 FOXC1 RETREG1 ARHGEF12 ONECUT2 ZNF285 KCNJ15 ARMCX3 AK3 MACROD1 GANC DCAF8 KIFAP3 ITIH2 DSTYK KMT2A RNPEP UNC13B ZKSCAN8 SLC2A13 STS SLC39A8 DNAH1 UGT3A1 ATP10D GCNT3 FARP1 IQANK1 PRR7 CDHR2 ATP5F1B AGPS RNMT PLPP1 NPAS2 ETV5 ARID5B STX3 CYB5D2 NIPSNAP2 HERC6 TNS3 NOX4 ADGRL2 KLF11 GCLC FXYD2 RPRD2 SIPA1L1 CCDC88C PATJ GLIS1 NRARP PTP4A3 TMEM8B BHMT DNAH10 NABP1 TMEM135 AMIGO1 GABARAPL1 MAP7 PBX1 AFF2 ZBTB44 TUBA1A CERS2 CGREF1 CMIP IL6R C6orf141 MYEF2 ZNF134 MEAF6 EPB41 ELOVL7 DMD KIAA1958 ASH1L PSAP LHPP DSEL SYTL3 KLKB1 SYNJ2BP DGLUCY COBL PRPF40B HABP2 PLEKHB2 PPP1R3B IFT172 CNKSR3 CLPB TBC1D14 UBE3D DEGS2 CHTOP AFF4 ZNF470 GLS RDH10 PRKCQ ANKRD17 IRX3 GSTM1 CTIF LTBP1 CES3 NLGN1 DDAH2 PKDREJ ZSCAN31 ST6GAL1 PPFIBP1 OXR1 LMAN2 NDFIP2 ABCD3 CYFIP2 LRRK2 MAP2K1 VWA5A ADCY9 DIP2C ANKRD9 IARS2 ADPRHL1 ATP5PO ATP7B FANK1 GON4L SLC41A3 NEU1 ZHX3 MZF1 CD24 PLPP6 DENND1C ZNF891 ANXA13 D2HGDH SOBP ETFA RAPGEF3 SAMD15 EIF4G3 IFT140 ITGB5 EXD3 ZDHHC11 KIFC3 BBS12 DYNC2I1 FDFT1 SMG1 KCP FBXO25 SUCNR1 EEF1A2 ALDH5A1 NXNL2 CTSC CPQ LTBP3 CDR2 CHD6 ABCC9 CLEC16A NR2F1 ACO2 MR1 RRAGB DECR2 SERPINA5 RHOBTB1 ADAR PANK3 NIPSNAP1 PKDCC ERV3-1 MICOS10 ZNF532 ITSN1 SLC25A4 RALGAPA2 RASL11A SERPINF2 SLC17A3 KBTBD11 SYT16 ABCA2 ZNF571 ETV1 MYO9A H6PD PCDH12 KIF13B JMJD1C GAREM2 NDUFS2 UBXN8 CREBRF CUX1 RCOR3 LATS2 B4GALNT4 DCAF12L2 GNPTAB NOA1 ZNF546 PCSK1N RFX3 MRAS SPRED2 NT5M KRT25 CSAD PLEKHH2 ARHGAP42 PPIL6 SMPDL3A PCCB C5orf63 ECH1 BACH1 TRO POU5F1 SSH2 FAM8A1 ZBTB37 ZFP69 AVPR1B JUND MGAT4A ZFHX4 NEO1 TXNDC11 SERPINB1 AMN CA14 MYO6 MSC EPHA7 CCDC191 KCNH3 TMEM63A ZSCAN30 LOC124900286 ACVR1B RABL2A CACFD1 COQ9 WDR72 WWOX HADHA RIDA CCDC57 DSCAML1 ZCCHC14 RCAN1 PTPRK NDRG2 GARRE1 SLC34A3 EPB41L4A RASSF10 IMPA2 GRB7 KCTD12 SATB1 IQCE ITIH5 IL11RA PAX2 NFKBIZ FILIP1L PVR WDR31 ULK2 SMAD6 CLPTM1 IQGAP2 GUCY1B1 RPS6KA3 NEB MICAL3 AJUBA CCDC30 BDNF TFEC WHRN TOMM20 COL27A1 PCDHB5 USP6 ANKRD33B DARS2 CTAGE15 HSD17B11 EPHA6 KCTD4 RASSF6 TP53BP2 ABTB1 PRODH2 DOK4 TBCK SIAE MAPT GPC4 JMY CASKIN1 PPIC NUAK2 SLC28A1 TBL1X PCDHB13 PCDHGB7 CLVS1 TMCC1 OGDH CLSTN3 DNMT3A INPP4B PLA2R1 USP21 AQP3 RNF150 ABCB1 MAP3K1 DDHD2 TTC17 HDIP1 KIF21A NCOA2 PAPLN RDH5 VAV3 ACSS2 UNC5A TK2 SH3YL1 SEC31B TFPI KSR1 ITGAX LACTB2 DYNLT1 KANK1 PSG8 SUFU ASS1 SHROOM2 SLC12A6 BEX3 ESRRG NPR3 CFAP44 DISP1 PPIP5K1 GNS SLC6A6 TLL1 FLRT3 ITGB4 SLC67A1 ZDHHC23 SEMA4D PNPLA6 PCDHB12 ACBD5 PROS1 MITF PKD2 FKBP7 NTPCR A1CF FBXL17 SNN TMEM139 GLMP PCMTD1 PSG1 MAP4K2 MUC20 PCCA PDE1C KNDC1 TMEM38B RAB3IP GLB1L2 BRSK2 ACMSD ZNF224 IGDCC4 NCK2 STAT5B PDPR KLHL29 PKHD1 TNFSF10 CLGN MARK4 AZGP1 GLRB ZNF697 EPHX1 MAPK15 ARHGAP27 RIT1 LPIN1 OVGP1 FPGT-TNNI3K RNF44 CPEB2 CNIH4 HKDC1 C1orf226 DECR1 DGKH SAMD4A MAGED4 EPHA10 ENO2 SEMA6C SH3BGRL2 EIF4B PRKX ADAM9 SPTLC2 STK32A RHOB GGACT AJAP1 ANKRD10 AFTPH DYNLRB2 CNST RPS6KA6 SNORC DUSP22 FCGRT SLC27A2 CC2D2A RAB5B INSYN2B ZNF549 ARHGAP35 NR1H4 MYC ELF3 LRATD2 MPDZ SULF2 TTC28 SUSD4 TP53BP1 KIAA1191 PPL GBP2 MACROD2 TRAM1 SEPTIN3 PPP2R5B PLCD3 TNK1 AP2A2 CARD8 BMP6 GPRC5C ARSB SPNS2 HUWE1 GPD1 TRAM1L1 ZNF234 SYNGAP1 BHMT2 NCOA4 MAF ARHGAP24 GLYATL1 RARA B3GALT5 PREX2 BEX4 APLP2 TMEM94 PROCR STK38 CRYAB HOXA3 PALM TRERF1 B4GALT4 CD99L2 C1orf115 CSRP2 ATP5F1C RHBDL1 ZNF594 ANKRD36B BCL6 CHST9 SLCO1B1 TBC1D9 STAG3 ACSM5 BTBD19 TNMD ZNF664 NATD1 RBM43 MSI2 PLS1 ID4 WWC1 SMIM10L2A ZNF596 FAM227A MCRIP2 SEMA3D NDUFS7 LAMA1 DOCK11 CRYZ LIPH CREB5 SMIM24 GAB2 NEK9 SLC25A23 PBXIP1 DZIP1 MXRA7 MYRF FAM149A INTS3 DDAH1 FAM229A RSPH3 OPLAH FDPS IGF2BP3 GTF2IRD2B STON1 TSPAN1 FOXO4 MCOLN1 GJB1 DAB2 VAT1 SPATA13 ARRDC4 CDC14B AADAT SERPINE2 SC5D NINJ1 PHYKPL IL3RA ZER1 ABLIM1 SPEF2 HIGD2A GAMT SAMD9 ARHGAP44 NDUFB5 KCNJ13 RIC1 ZFP36 CXCL14 HECTD4 TRAPPC9 ZNF385A RNF19A RALGPS1 CLPX TRIM23 ADAM22 SNX33 IL18 LIPA SCAMP1 COL4A3 DNM2 ATP1B1 LETM2 SREBF2 MGAT4B

Column: 12885_2023_11165_MOESM4_ESM.xlsx-Supplementary_table_3_ANXA_8_sh-Unnamed_12
Caption: RNA sequencing was applied to explore the potential function of ANXA8 in 769-P. **3**  Supplementary Material 4
Genes (1448): PTPRS FOXO4 CARF BHMT2 MAML2 ENO2 THBS3 IL18 RELN TAPT1 MXD4 PDK2 NEBL MAP3K21 AJUBA CASKIN1 ANKRD10 MEGF8 ABCA3 STK32A KIF21A SPON2 TMTC4 GFOD2 AK7 CC2D1A CLSTN3 DSTYK DOCK11 LACTB2 FAM168A AHNAK2 GBP2 ALDH6A1 ITIH5 ZNF606 ERVW-1 ACO2 CTSC NOP53 FAM81A LRPAP1 C1RL GPRASP3 PCDH12 LMX1B AK1 LAMA1 ALDH1A1 TSPAN1 NBEA SLC4A3 SLC6A8 SCAMP1 IARS2 NPY1R PDE7B VPS13B CHST9 TSPAN8 NDRG1 KCNQ3 PPIC ZNF264 VSTM4 PTP4A3 B3GALT5 KCNIP1 PSAP MATCAP2 NEO1 PLXNB1 TCP11L2 OXR1 USH1C TMEM74B ZHX3 CADM4 GAS2L3 SLC48A1 SIAE NBPF3 TEX9 INSYN2B ERV3-1 FGFR4 TMEM94 SDHC WWC1 BTBD7 CDH23 EPB41L4A TOMM20 SESTD1 STK17A CRISPLD2 GUCY1B1 C1QL4 RNF44 NTPCR TENM1 PROCR ERBB3 ONECUT2 FHL1 TMEM135 VIL1 RNF14 ACSM3 SEMA6C DYNC2I1 ZNF71 FNBP1 PCSK5 LIN7A IFT38 DRAM1 ELF3 FNIP2 FUT9 LDLR CEACAM19 SMAD6 TUBA1A PRRG4 GEMIN8 DCAF8 MAPRE2 ADAMTSL4 MED12 ARX PGRMC1 SLC2A13 CRYZ MAPKAPK2 EPAS1 TRIM31 BEX3 GLDC PLEKHB2 WARS2 TPK1 SPEF2 RND3 BMP6 CACNB4 C1orf115 MYEF2 TNK1 GSAP CERS4 NPR3 PRODH2 NUAK2 MICOS10 AMBP APP VAT1 CCDC136 SLC12A6 BACH1 PCMTD1 ZNF664 CYFIP2 PCNX2 MYO15B IGF2BP3 DYNLT1 SNX30 SMIM32 FZD1 GABARAPL1 PACS2 NRXN3 UBE2H PRRC2B SREBF1 CCDC160 LETM2 TBC1D9 SUCNR1 OSCP1 BAAT WDFY3 CD46 SLC35D2 CLCN5 CDH6 PPFIBP1 WDR31 SP110 ERCC6L2 IL11RA STK38 GDPD1 AKAP5 NDUFS2 SYNE1 MBNL2 TDRP GP1BA ACVR2B PLPP6 CCNG1 GUCA1C C6orf120 SEPHS2 AQP7 ZNF571 PLPP1 CRYAB PDPR POU5F1 LGALS3BP EHHADH ADGRG5 RAB11FIP4 WDR72 RPS6KA6 CCDC191 SPRED2 ZNF546 ZMAT1 NAP1L3 FAM229A GCLC MAGED4 ZSCAN30 MAP7 KATNAL2 KAT6B NR2F1 PLD3 HTT PCCB MBD5 SLC44A2 ATP9A VPS13C FXYD2 AADAT CNNM3 ACSM2B AGPS EMILIN2 HS3ST1 EFNB2 IDH3A ABCA2 ZBTB40 EPS8 OSBPL8 ANXA9 SRPX2 DNAJC18 DNHD1 TMEM80 SLC28A1 ANXA4 ZNF285 SLC41A1 RIT1 GPRC5C PROB1 TSHZ1 EPHA7 NDUFB5 SLC18B1 INSR PPP1R3B TXNDC11 DCTN2 SGCB SLC9D1 CACNA1H CRYL1 PRPF40B P2RX4 ATP2B4 ITGB8 SEMA4D PHYKPL MIDEAS TEX264 PRSS12 TLL1 PVR LPCAT3 DHFR2 GSTM2 DECR1 ZNF134 SLC20A2 TCFL5 SLC41A3 N4BP2L1 TRO HMGCS1 SMPDL3A PNPLA6 SMIM10L2A EIF4G3 AOPEP AMBRA1 ACBD5 SPATS2 SLC17A4 TNFRSF10D ANKRD33B AGL ZNF594 ITM2C TSNAX ADAM9 TMED5 HECTD4 ZNF862 ELOVL7 KIRREL1 RILPL1 ACAD10 CREG1 SLC40A1 DNAJC6 MEX3A C5AR1 BDH2 EPB41L1 NXNL2 LMBRD2 GUCY1A1 SPTLC3 NNT NBEAL1 ATP10D ACKR4 D2HGDH LPCAT1 JUND MFNG ANKRD9 GAL3ST1 DOK4 ARID5B UBE2U ZNF346 HGSNAT CNN3 C6orf141 BPNT1 MAGI1 TP53INP1 RCOR3 RABL2A IDH1 SC5D GSTM1 LRP1 ACSM2A TRIM26 RIDA ZFHX4 SPATA13 INTS3 LMBRD1 MGST3 NEK6 CCDC30 CARD8 RAB11FIP1 TTC17 SNORC GON4L GPI ACADS ZKSCAN8 HS1BP3 GABRG3 AFTPH TRPM3 LTAP1 ZBTB18 IFIT1 TRAM1 ZNF697 CC2D2A AIF1L ZNF605 RIC8B SLC49A4 ZDHHC9 MYO1E MTCL1 ADAM28 CALCRL VAV3 CAMK2D AIG1 IL6R ACMSD PAPPA COX18 A4GNT SERPINB1 DNAH14 AK3 RBM24 EXD3 MPDZ FBXO44 ACSS2 SLC39A8 PEG10 KDM6B BFSP1 PRDX3 DMD UGT3A1 KLF11 EXTL3 BAZ2B ADSS2 IER5L PROS1 FPGT-TNNI3K PKDREJ MXI1 CPEB2 SLC3A1 IQCE CPT2 VNN2 MYH10 GANC STAG3 SERPINE2 UQCRC2 TXNIP SHFL SP140 IGDCC4 DOP1A GPC4 DZIP1 CHD6 ASB13 PDE5A AZGP1 SRD5A3 ERMP1 PSG1 DNAH7 KCNK2 SYNE2 UQCRB MACROD2 IDH2 GGT7 LTBP3 ATP1B1 NOA1 RASEF WDR19 ARHGAP35 PDE4D FRK TCP10L LMAN2 NISCH DOCK6 MAP3K1 DIP2B TCTN1 IGFBP7 NOMO3 CDC42BPA SLIT3 ZNF704 EPHX1 AGT SEMA3D GPR155 AUH JMY IFFO2 ITGB5 ASS1 MZF1 GMCL1 TTYH3 SCD METRNL SPP1 FRAS1 AGO4 MR1 SLC34A3 KCND1 AFF2 BSDC1 AKR1C1 JMJD1C DNM1 MEAF6 PRKCQ CTIF WDR88 HERC6 ADCY2 BIN1 DMGDH SPNS2 TNMD PCDH19 ABHD4 LITAF SOBP HLF GLUD1 TP53BP2 PPARGC1A ANKRD13B ZDHHC11 MUC13 ADGRG1 NFIB OGDHL SLC29A4 LASP1NB USP21 CFI NEURL1B EIF4B ZSCAN31 MTURN SLC43A2 SLC6A13 NRIP1 KCTD4 C2orf68 SMIM24 XPA NCOA2 NSMF BRSK2 CHST13 LPGAT1 CFAP53 MAP1A ZNF141 SAMD4A ZCCHC14 SARAF TULP3 AAK1 GPR137B TBC1D16 PCDHB13 ARRDC4 CNIH4 SLC17A1 ATP5PO FNDC3B ZNF250 TSPAN6 PLEKHH2 RBPMS UPK1B ATP6V0A1 UVSSA SLC6A12 RRAGB SLCO4C1 TNIK SIRT2 BCL6 ARFGEF3 ITGA7 CAT BSG NIPSNAP1 CA12 NDUFS1 ATP2A1 NR2F2 AIFM1 NDFIP2 HNF1A MTMR10 OBSCN TP53INP2 LBH TRIM23 BAG1 SNX33 AVPR1B ESRRG BRINP1 SPTLC2 FGFR1 MARK4 PARD3B SYTL3 CLSTN2 RUFY3 BCAM WWOX DYNLRB2 MPC2 MRAS TMEM139 GPRASP2 DIXDC1 MGAT4A GLYATL1 ENC1 PKHD1 IGSF23 FGFR3 EIF4EBP2 ACY3 HUWE1 NHERF1 ATP5F1A NBPF12 PCSK1N PTPN13 ATP5F1B COG2 PCDHGB7 IRX5 CUBN ETFA CES3 KATNIP FAM234A KCNMB3 TNFSF10 ADM ITM2B RALGPS1 ANO8 TNS3 SIPA1L1 RNASEL CLU TRABD2B LYPLAL1 DHCR7 MIA2 ECHDC2 UNC5A LMF1 PGAP3 CALCOCO1 EFHD1 OAS1 TK2 UBXN8 SBK1 CNNM4 ZFP36 ZFP3 FUNDC2 OR2T10 ZNF385A SDHA CHDH SCD5 ADORA1 DISP1 ZNF462 EPHA6 C5orf63 TMEM64 SMO PPM1A C15orf40 ANKRD36B ABCB1 CMYA5 ACE2 RNF38 SAMD15 KCNQ5 DOC2A LRP2 FBXL16 RDH13 DARS2 CGREF1 VARS2 CPQ CHIC1 ANXA13 KCTD12 RNPC3 PSEN2 DNAAF11 PLA1A SLCO1B1 PRKX PTAR1 WHRN ERCC6 PIK3C2A LTA4H EEF1A2 UBE3D C1QL1 HNF4G SSH2 CLYBL SFRP4 CA14 TBC1D14 ARSD TIMD4 ATXN7L3B PCDHGC3 CLPX LIPA MACROD1 CCDC40 MIMS1 ADAM22 RGS14 AQP11 OSBPL1A ADD3 ITGB4 MSI2 CACFD1 FAM124A DUSP8 SERPINF2 NKD2 TFEC SAMD11 ZNF287 ATP5F1C PDE3B HOGA1 SH3YL1 IQGAP2 ADPRHL1 HGD SLC22A3 FBXO25 PIK3C2B ZNF618 CNST PLS1 ZNF516 SOX4 ALDH1A3 ZNF397 ZFPM2 HECW1 ANKRD6 KCNJ13 CRACD GCNT3 NEB ECM1 EGLN3 RALGAPA2 FKBP7 PELI1 RNF5 ZFYVE1 IFT172 RASSF6 ZNF549 PKDCC NOX4 LSS IFT70A ACVR2A MYLK ABCD3 ULK2 MICU1 DAPK1 PCDHB12 NATD1 LAMB2 LHPP GPR108 MAPT ETV5 GPR135 ITGAD SLC22A5 CARD9 TRIM38 MORN4 RAB6B ACADM CHST12 MT-ND6 DAB2 ARRDC3 SREBF2 TMEM38B H6PD PKD2 TRAM1L1 BCL7A SEC31B GNPTAB CUX1 SHMT1 ITIH2 CACNA1D NINL SLITRK5 ANXA11 SHROOM2 DNM2 KLHL29 RIC1 NPC1L1 CTAGE15 NPNT ABL2 RARA ZNF28 PIK3R3 LMO7 ZNF117 LRRC37A3 TMEM8B MITF ELOVL5 AFF4 KIF12 ABCC4 CSRP2 PRKAA2 KSR1 HSDL2 EPB41 MLH3 DGKD ECH1 PFKFB3 LRRC19 ACSM5 DCDC1 DDAH2 GARRE1 BKGD POU5F1B PAQR6 ABCC9 PLEKHA6 AMIGO1 AJAP1 KLC4 NEK11 LEPROT PSG8 OVGP1 THSD4 TMEM63A TRAPPC9 CDHR1 ARHGAP24 NABP1 KANSL1L CAMSAP3 MCOLN1 ZNF234 BTN3A3 CD177 ARID4B LAPTM4B AP2A2 MYO7B DGLUCY ATP8A1 GAB2 FREM2 PPP2R5B RDH5 PREX2 CLRN3 ATP7A STS NRP1 DNAH5 RNF128 EBF4 COBL SLC2A2 RBM43 FLT3 ANKS4B LPAR6 PSG3 ARHGAP27 PANK3 MAPK10 NT5M IFI16 ZBED3 FOXN3 SUFU SERINC2 HHLA2 POMT1 SLC16A12 MYRF GAREM2 MYRIP GLIS1 CCDC102B PPIP5K1 SCAMP5 TRERF1 VWA8 QRFPR CLEC16A CD24 GAREM1 DTX4 RPRD2 RGL1 ETV1 ARHGEF12 DOCK8 CHTOP RAB29 CCDC88C CCDC57 PLXDC2 HERC1 LGR4 RAB3IP BEX4 IGF1R CERS2 DHRS7 FARP1 ZNF608 SLC25A4 PAX2 DNAH10 DNAH1 SULF2 ZSCAN2 RSPH3 ZPLD1 LZTS3 ITGAX TPD52L1 C1orf226 RALGPS2 MICAL3 OGDH SAMD9 SLC27A2 LPIN1 TMT1A RPL13A R3HDM2 BMP8B GIGYF1 MAP2K1 ARSL PPL TM7SF2 LTB4R TTC28 CEBPD MSC RNF150 OPLAH NEK9 EFCAB13 KNDC1 ZNF470 TRIM52 TRMT9B CLVS1 SLC25A12 TJP2 CAPN12 LIPH METTL9 ANKS1B MED12L MID1 DDHD2 PTK7 RNF130 CFH SYT16 SUCLG1 TM7SF3 DYNC2LI1 TRAP1 AQP1 TMEM59 SCCPDH DGKH ZNF84 PNPLA2 MYO9A TOM1L2 GOLGA8B HKDC1 GLB1L2 LYST KMT2A RRAGD IQANK1 ERG28 GRIN2B CLCF1 CES2 PGPEP1 FMO5 SUSD4 MGST1 RNMT ST6GAL1 SHPRH SRD5A1 HMGN3 RAB11FIP3 SUCLG2 LRRK2 HDIP1 TMLHE UGT2A3 ZDHHC23 ZNF532 DCAF12L2 ARSB CHMP2B ARHGAP44 COL4A4 TKFC ZBTB37 CYP4V2 PTH2R GLUL RDH10 RAB40B STK33 INPP4B TCAIM FAM149A RIMKLA PLEKHA2 ARHGAP12 RETREG1 MIB2 MINDY1 TSPAN33 COX7B ANKRD2 TBKBP1 ALPK3 PTCH1 LRATD2 ZNF224 VPS13D EVI5L ALDH8A1 MAP4K3 ITSN1 FOLR1 TXNRD3 CACNA2D1 SOS2 LDLRAD4 CREBRF NINJ1 VCAN ABLIM1 MIPEP PDZK1 KCP HABP2 DHX40 PRR7 RNPEP MAP4K2 NUCB1 ZBTB38 MSMO1 IRAG2 CDR2 FCGRT CYB5D2 SLC26A1 ZBTB20 HIGD2A GNS EPHA4 GLIS3 CRAT RAPGEF3 RNF157 PCDHB5 B4GALNT4 NCK2 CD99L2 ZFP69 BBOX1 FDPS TSPAN3 XKR4 DECR2 KIAA1191 CSAD ASAH1 NOXA1 LLGL2 TBC1D9B ETFDH ENDOV ANKRD17 ZNF232 CFAP221 DHRS3 DNAJC22 DENND1C SNN PDCD4 BACH2 FBXL17 LDLRAD3 FLRT3 MROH6 ABCC3 LEPR PLOD2 ZMAT3 MT-ND5 DPY19L2 FOXC1 TMT1B FDFT1 MYRFL TIA1 DDAH1 MME TFPI TBC1D32 ERMAP TBCK CABP1 GPER1 DNAAF1 IL17RD CACNA1E CYS1 MAP1LC3B A1CF PLCXD2 STAT5B KCNJ15 KIAA1958 RMND1 CDHR2 CCNG2 ZNF596 CYP3A5 VWA5A SLC16A4 BDNF GLS CCDC78 APLP2 CDC14B ZNF776 CLGN GGACT MMP24 AMACR SLC17A2 DBN1 DSEL SCPEP1 AKR1C3 CFAP44 ADCY9 TMBIM6 SYNGAP1 GLMP ATG2B SOX6 TIMP2 EDN2 GPD1 CANX LGALS2 MAF MYO6 IMPA2 IVNS1ABP RIPOR3 STOM ATP5IF1 REEP6 SLC13A1 ZNF627 PTPRK AQP3 PLCD3 DMRTA1 ID4 HIPK3 SERPINA5 RBM47 KDM5B GTF2IRD2B PLEKHA5 RHEX EPHA10 PBX1 ZBTB44 MGAT4B GAA ARMCX3 SLC17A3 NFKBIZ TSPAN12 CXCL14 AGO1 PBLD ARHGAP42 IL3RA CD200 COL27A1 HNF1B SATB1 BTBD19 KIFAP3 KLHDC2 SPNS3 PGBD5 JADE2 MC1R APBB1 TREH KIF3B SEMA3B BTBD9 ATOSA CNKSR3 CNTN4 ZNF891 PRKN HMBOX1 ZNF226 ILDR2 ATP7B ERO1B HSD17B4 GPR35 EGLN1 RHOBTB1 KLHL24 KCTD18 AMY2B EZH1 SGSM2 UNC5CL LATS2 ZNF75A DERA LTBP1 ATP6V0E2 CLPTM1 CREB5 FNBP1L DOCK2 PCMTD2 FZD3 ADAR TAB3 ACSS3 PTER LRTOMT BHMT MXRA7 FAM13A DPP7 UNC13B CAMLG SNX1 PATJ GJB1 CLBA1 MYC PAPLN TBL1X VPS37D CCDC125 RDH12 KCNH3 ABTB1 MUC20 RNF19A FAM227A GSTM3 SYNJ2BP PCDHB14 XPC XPR1 TP53BP1 KLHDC7A PLD5 YPEL3 OAF PALM ZNF468 MCRIP2 PIK3AP1 HSD17B11 NIPSNAP2 NCOA4 PIGM SERINC1 KRT25 SPATA20 FHOD3 COQ8A IFT140 CLDN4 CASTOR2 ARHGEF28 COQ9 ACVR1B BBS12 DBNDD1 ATP11A MMP11 KIFC3 KLF3 PFKM SLC67A1 AMPH CPT1A ALDH5A1 RASSF10 SMG1 GLYCTK KLKB1 FLVCR1 KCNJ8 KANK1 NRARP FILIP1L STX3 ADGRL2 DUSP3 PLXNA2 NCR3LG1 MTUS1 KLF8 RDH11 CDH24 FAM8A1 POGLUT2 NR1H4 NPAS2 ZER1 ACACA PLA2R1 DIP2C ACAT1 COL4A3 SLC25A23 HADHA PCCA USP6 GALNT11 RPS6KA3 NDRG2 DNMT3A FASN FZD8 GAMT GLCCI1 RNF182 SORBS2 KIF13B FMO4 MAPK15 MVB12B RFX3 DEGS2 RHBDL1 TMEM67 NLGN1 PDE1C SLC44A3 PCSK9 ASH1L SYT15 MMP14 COL4A5 PIM1 AMN FBXO28 DSCAML1 EPHX2 SUCO ABCC5 MACF1 RHOB MSX2 BCL2 IRX3 NDUFS7 BBS2 CLPB SLC6A6 GRB7 CPEB4 DUSP22 MIMS2 RASL11A ENTREP3 HOXA3 TFB2M PBXIP1 STON1 KBTBD11 PRDM6 SH3BGRL2 GLRB CMIP FAM162A FANK1 CD22 PPIL6 RAB5B TMCC1 NEU1 RCAN1 B4GALT4
